Paper: PMC12682629
Source: Rummagene, which extracts columns of genes from supplementary tables. Genes are given as human symbols even where the study used another organism, and not in the table's order.

Column: DataSheet1.docx-1-Unnamed_0
Genes (139): ABCA1 ABCA7 ABCC9 AKT1 AKT2 AKT3 ANGPT1 ANGPT2 APOA1 APOA5 APOC1 APOC2 APOE APP BNIP3 CETP CSF1 CSF1R CSF2RA CSF2RB CSF3R CYP27A1 DDIT4 ENO1 FGF2 FLT1 FLT4 GAPDH GRN HIF1A HK2 HMGCR IFNG IL12A IL18 IL1B IL6 KCNMB2 LDHA LDLR MTOR MYC PDGFB PDK1 PECAM1 PFKFB3 PIM1 PKM PLTP PRKAA1 PRKAA2 PSEN1 PSEN2 RHEB RICTOR RPL10 RPL10A RPL11 RPL12 RPL13 RPL13A RPL14 RPL15 RPL18 RPL18A RPL19 RPL22 RPL22L1 RPL23 RPL23A RPL24 RPL27 RPL27A RPL28 RPL29 RPL3 RPL30 RPL32 RPL34 RPL35 RPL35A RPL36 RPL36AL RPL37 RPL37A RPL39 RPL4 RPL5 RPL6 RPL7 RPL7A RPL8 RPL9 RPLP0 RPLP2 RPS11 RPS12 RPS13 RPS14 RPS15 RPS16 RPS18 RPS19 RPS2 RPS20 RPS21 RPS23 RPS24 RPS25 RPS26 RPS27 RPS27A RPS27L RPS28 RPS3 RPS3A RPS4X RPS5 RPS6 RPS7 RPS8 RPS9 RPSA RPTOR SLC16A1 SLC16A2 SLC16A3 SLC2A1 SORL1 SORT1 TEK TMEM106B TNF VEGFA VEGFB VEGFC VEGFD ZEB1 ZEB2

Column: DataSheet1.docx-2-Unnamed_0; DataSheet1.docx-3-Unnamed_0; DataSheet1.docx-4-Unnamed_0
Genes (142): ABCA1 ABCA7 ABCC9 ACLY AKT1 AKT2 AKT3 ANGPT1 ANGPT2 APOA1 APOA5 APOC1 APOC2 APOE APP BNIP3 CETP CPT1A CSF1 CSF1R CSF2RA CSF2RB CSF3R CYP27A1 DDIT4 ENO1 FGF2 FLT1 FLT4 GAPDH GLS GRN HIF1A HK2 HMGCR IFNG IL12A IL18 IL1B IL6 KCNMB2 LDHA LDLR MTOR MYC PDGFB PDK1 PECAM1 PFKFB3 PIM1 PKM PLTP PRKAA1 PRKAA2 PSEN1 PSEN2 RHEB RICTOR RPL10 RPL10A RPL11 RPL12 RPL13 RPL13A RPL14 RPL15 RPL18 RPL18A RPL19 RPL22 RPL22L1 RPL23 RPL23A RPL24 RPL27 RPL27A RPL28 RPL29 RPL3 RPL30 RPL32 RPL34 RPL35 RPL35A RPL36 RPL36AL RPL37 RPL37A RPL39 RPL4 RPL5 RPL6 RPL7 RPL7A RPL8 RPL9 RPLP0 RPLP2 RPS11 RPS12 RPS13 RPS14 RPS15 RPS16 RPS18 RPS19 RPS2 RPS20 RPS21 RPS23 RPS24 RPS25 RPS26 RPS27 RPS27A RPS27L RPS28 RPS3 RPS3A RPS4X RPS5 RPS6 RPS7 RPS8 RPS9 RPSA RPTOR SLC16A1 SLC16A2 SLC16A3 SLC2A1 SORL1 SORT1 TEK TMEM106B TNF VEGFA VEGFB VEGFC VEGFD ZEB1 ZEB2
